Paper: PMC9941622
Gene lists read by software from the paper's tables and supplementary files (Rummagene). Names were converted to human gene symbols, whatever the organism studied; row order is not kept.

Column: Table_2.docx-0-Gene
Caption: after susceptibility analysis in the additive model and multiple corrections (P FDR < 0.05, **Supplementary Table 2**)  Click here for additional data file
Genes (22): ADRA1D, ATP2B2, P2RX6, CAMK4, ADCY2, HTR7, ADRA1B, CHRM2, P2RX1, ERBB4, PDE1C, NOS1, PRKCG, RYR3, CAMK2B, CAMK2A, GRIN2A, AVPR1B, OXTR, HTR4, ADRA1A, RYR1

Column: Table_1.docx-0-Gene
Caption: found to be significant in both the TCGA and GEO datasets (P < 0.05, **Supplementary Table 1**)  Click here for additional data file
Genes (37): P2RX2, PRKACG, ADCY2, CHRM2, OXTR, HTR4, P2RX1, AGTR1, ADRB1, CHRM5, PPP3R2, HTR2B, HTR7, GRIN2A, ATP2B2, CCKAR, ADRA1B, ADRA1D, LHCGR, PLN, PDE1C, NOS1, CAMK2B, GRIN2D, ADRB3, CAMK4, P2RX6, CCKBR, CAMK2A, RYR3, DRD5, RYR1, ADRA1A, HTR2A, CHP2, AVPR1B, CACNA1B
